Source: Rummagene, which extracts columns of genes from supplementary tables. Genes are given as human symbols even where the study used another organism, and not in the table's order.

Genes (753): SPANXA1, ZNF808, KPNA2, ARMC10, SMIM11, PYY, EDDM3B, CST1, HSP90AA1, ZNF528, MPRIP, RSPH10B, ATAD3B, SPANXN3, FAM47A, PSG5, RPS3A, INTS4, ZNF616, GLYATL2, TCP11X2, CES5A, TNXB, FAM47C, OR4C15, PGM5, NPIPB9, ZNF479, CYP4Z1, OR2A25, CSHL1, ZNF83, DCAF4L1, MAGEC2, RP1L1, TRIM43B, OR1F1, NPIPB4, MRGPRX3, YWHAZ, BZW1, SRSF2, ZNG1E, CNTNAP3B, ARHGEF5, RPL10, LPA, ESF1, DCAF8, OR8J3, DEFB109B, SPDYE17, GTF2IRD2B, ZNF705G, ARL4A, OR2A42, MAGEA11, MAGEA12, OR4N4, ZNF227, RABL2B, MZT2B, EFCAB3, RGPD1, TAS2R19, C4orf46, FAR2, PLGLB2, CEACAM5, ACSM4, CGB7, LGALS9C, ACTB, CST2, ZNF443, RIMBP3C, SYNGR2, ZNF79, MS4A4A, RPL13A, LYRM2, BANP, CPNE2, EEF1A1, CNTNAP3, BMP2K, SHLD2, SYT14, PAIP1, KIR3DL1, OR5D16, DHFR2, SRRM2, GOLGA6C, COMMD5, OR4F5, OR5T3, ZNF208, ZNF716, OR7G3, PLCXD3, DDTL, XCL1, KIR2DL1, RRN3, PARP8, ZNF430, CTSL, CXorf49, FOXO3, RPS29, GON4L, ZNF558, PRAMEF20, MAGEA2B, METTL2A, OR2T12, ZNF845, IFITM3, ADISSP, VDAC2, RPS17, ANKRD18A, PTGER4, FAM177A1, OR10H5, ZDHHC11, LDHAL6A, OR5J2, HMGB1, TYR, MIA2, CST5, TTC3, OR4C3, BTF3, ING1, SULT1A4, TBC1D26, WDR70, NOMO3, ATAD3A, ANKRD30A, OR4F17, HNRNPCL1, GOLGA4, USP32, CD8B, KIR2DL4, PRR36, SLC25A51, NDUFB4, GOLGA8F, KMT2D, C22orf42, ZNF322, AQP12A, PLEKHG5, IGFL4, GAB2, PPY, H3-3B, FAHD2A, EXOSC4, NUP210, SIGLEC9, C1QTNF9B, MT2A, GPHRB, WBP11, GOLGA8M, FTH1, RPL19, TRIM49, HPS1, DEFB104B, ZNF286A, HSD17B1, OR14A16, CYCS, PAGE5, OTUD4, ARPP19, ALMS1, CEP170, BOLA2B, RPS8, ACTR3B, ZNF705B, RPSA, PLG, SPDYE5, NSUN5, FAM156B, TRIM64B, RNASE2, HSP90B1, ZNG1A, KIF1C, CCDC144A, SPAG11B, NBPF4, FCGR3A, EOLA1, FAM9C, TFDP1, ZFYVE9, POTEF, DEFB106B, CCDC70, GOLGA8Q, DEFB106A, GSTT2, ADH1B, POLR2J, DHRS4L2, LGALS14, ZNF222, POM121, ZNF627, ACSM6, HNRNPA1, HNRNPC, NLRP2, OPN1MW2, RPS26, SLC35G5, PGAM1, ZNF85, PPIA, SIGLEC10, RPL15, RHPN2, ZNF813, CCZ1, KRT17, CEL, MAF, BTNL8, ZNF761, KCTD9, TIGD2, MBD3L2B, ACSM2B, AMY1C, CCDC74B, CDC42BPB, ADGRE5, DENND10, ZNF714, NUTM2F, PABPC1, PRAMEF8, ZNF28, HNRNPA3, CYP2B6, PSG9, MMP23B, ROPN1, UNC93B1, CCNYL1, PABPC1L2B, H4C8, PCDHB14, CIBAR1, AGAP6, EIF2S3, MTRF1L, OR2M7, SPATA31D4, ZNF98, SUMO3, PDE4DIP, FAM86B2, RPL9, CFHR3, FLG2, WASF2, DNAH17, POTEI, UBE2Q2, DEFB105B, FAAH, DRICH1, DEFB104A, OR2L13, ZNF705D, MUC5B, EP400, OR52E4, GOLGA8G, SLC22A25, SPACA5, THOC3, CHRNA7, TRIM74, CXorf49B, DEFA4, NOS2, OR5P3, MT1E, TRIM77, RPS4X, CLEC18B, CXCL6, PRODH, FRG2, RPL12, ZNF442, SLFN12, S100A7A, FKBP9, ABCD1, HSPA8, UGT2B15, CYP2A7, ROCK1, FAM25A, TPM3, RPL23A, WASHC2C, GAGE12G, CPAMD8, GUSB, ANKRD30B, ASAH2B, MS4A6A, ZNF468, ZDHHC11B, SLC9B1, POTEC, ALG1, DEFB107A, ZNF107, ZNF273, TAF1, KCNMB3, ZNF446, ACR, REG1B, SLC52A2, RUMY1, SPATA31A1, OR4M2B, LGALS13, POTEG, SLC35G3, USP18, GLUD1, HLA-DQA1, GPAT2, VCY1B, DHRS4, RNF113A, RIPK4, STEAP1, LYZL1, SLC6A8, XIAP, SLC2A9, MRGPRF, DNAJC25, GOLGA7, PLGLB1, IMPACT, DTWD1, NOTCH2, IGLL1, FOXL1, H2BW1, DGCR6L, CXCL1, ZNF726, ANAPC1, EIF3CL, MAGEE1, ARHGAP11A, CCZ1B, RPL36, SPDYE2, NCOR1, RBAK, SPAG11A, OR2M4, HPF1, LRRC37A, BRWD1, PDXDC1, CST9, CSGALNACT2, RPL31, OR10H3, CELA3B, GTF2IRD2, OR52N1, SPANXD, OR2G6, CDRT15L2, OR5H2, OR2M2, GRAP, GOLGA6D, PSPH, ZC3H11C, RPL27A, RPS10, SULT1C2, ZNG1B, NBPF6, ADGRF5, KIF27, APOL4, PRB2, OR1A1, ANKRD26, COX17, GSTA5, MAPK6, RFPL2, DEFB103B, ZNG1C, MT1H, CD151, ZNF136, PMS2, CYP4F11, ABCC6, RPL32, GTF2H2C, ACOT2, TRIM73, ANKRD36C, KRTAP4-11, ZNF266, MICB, GOLGA6L4, DDX60, NPEPPS, BTN2A2, DEFB114, NUTM2A, XAGE1B, AHRR, THAP5, OR4C46, GOLGA8J, CHCHD2, RPL23, TMSB4X, STAG3, OR5D18, RAB43, SSX1, NPM1, ASMTL, XKRX, MAGEA3, GRM5, RGPD2, ZNF160, SFTPA1, LGALS9B, OCM2, CSH1, MT1A, RPL24, GOLGA6L2, H3C13, CHST6, SAGE1, ELOC, HMGN2, ARL2BP, FAM9B, ENSA, FOXD4L3, GOLGA2, FTHL17, ZNF841, OR5AR1, CGB5, OR3A1, PRAMEF1, ALG10B, OR11H1, KRT8, MBD3L4, FAM133A, OR4A15, GJA1, ZNF135, RLN2, OR7D4, NF1, OR5M8, GYPA, OR2C1, PCDHB12, RPL10A, TUBA3D, TRIM48, GOLGA8A, PROS1, ZC3H11B, RPL14, EIF2S2, TRIM51G, METTL15, RPS25, EIF4B, OR2T27, TRIM16, SLC35E2B, RHOXF2, CFC1B, SH3BGRL3, DEFB105A, SERHL2, OR2T3, DEFB103A, OR12D3, ZNF555, MYCL, ZNF700, ZFP14, SNX18, MAGEA4, CROCC, ZNF181, RPLP1, ZDHHC8, SSBP3, CYP2D6, BCR, TRIM49C, UGT2B11, FCGR1A, BRD7, ARHGAP5, ABCA10, ANKRD36B, DEFB4A, CLUH, OR4K14, OR7A10, TUBA3E, RGPD5, PCSK7, VCY, ZNF729, DUSP8, ZP3, DEFB4B, PLEKHA8, ZBTB12, OR7C2, GOLGA6A, ANKRD33B, ACTR2, FUNDC2, ZNF776, TUBA1B, OR8H3, FCN1, RASA4B, SLC71A2, GGTLC2, EVPL, CLEC18A, RASA4, SNRPA1, CLEC9A, TMEM236, CIDEC, ST13, ACTG1, ANP32A, SSX7, CD209, POU3F3, FAM3C, SPDYE18, COPS8, AGAP9, DCAF4L2, TMEM14B, ZFP3, ZNF680, TPTE2, RANBP2, DRD5, OR51G2, ACOT7, MAD2L1, S100A7, FGF7, PRAMEF17, RGPD8, RBMX, CFHR4, ARHGAP27, ZNF257, HNRNPCL4, ZNF765, HSD17B7, CC2D1A, PPP1R27, PRAMEF19, TRO, OR10A7, RPL7A, GOLGA8B, DMRTC1B, ZNF730, ZSCAN5A, MYADM, SUZ12, TAF11, FAM86B1, NGRN, NPIPB13, RNF216, CGB3, SPDYE1, RFPL3, OR8D1, OR4M1, ZNF254, APOBEC3B, ZNF44, PSG7, FOXD4L4, SLC2A3, COL24A1, HMGN1, SIGLEC7, ZNF782, TMPRSS11E, KRTAP9-8, MUC19, ANKRD30BL, OR4P4, FRG1, ZNF527, TCAF2, MUC4, ZNF91, FOXJ3, F2R, AREG, SSX5, OR4A16, ZNF727, ISCA1, HTN1, NUTM2D, KIF13A, PDPK1, WASHC1, OR7A5, ZNF431, PF4V1, MAP1LC3B, INTS6L, ZNF440, CYP4F2, FOXD4, SMG1, ZNF267, SRP9, ECEL1, RNFT1, FOXD4L1, IGFL3, ZNF675, TP53TG3, DPPA3, SLC48A1, FXYD6, TERF1, POU5F1, CGB8, TP53TG3C, ANXA2, MRGPRX1, ZNF90, ZNF317, HCAR1, RAB40A, ZNF300, UBB, ELANE, NAP1L2, TNRC18, TRIM49B, RNF5, RUMY2, OR4S2, AGAP5, DEFB118, KRTAP4-9, APOBEC3A, BMS1, LRP5, ZNF155, ESPN, SLX1A, COL28A1, XAGE3, SMIM10L2A, MTPAP, PSG6, FAM149B1, ASAH2, SMN1, TRIM51, RHCE, DHX9, OR4C12, PHC1, NHP2, ZNF763, PIP5K1A, DEFB108B, KRTAP5-10, HTATSF1, FCGR2B, HS6ST1, OR56A4, RPS2, RPL21, SERF1A, NPIPA5, SIRPB1, OR5F1, CR1, OR4N2, LRRC37B, EPOR, FOLH1, RAP1B, TMEM191C, RPL18A, XAGE2, WHAMM, ZNF154, FRMPD2, ZNF211, TOB2, ZNF230, ZNF506, ZNF20, TUBB8B
Column: 13059_2015_772_MOESM13_ESM.xls-Human_Young_Gene_Mechanism-Unnamed_1

Paper: PMC4590697
